Paper: PMC6354428
Source: Rummagene, which extracts columns of genes from supplementary tables. Genes are given as human symbols even where the study used another organism, and not in the table's order.

Column: 12864_2019_5458_MOESM7_ESM.xlsx-TABLE_S6-Unnamed_3
Caption: pathway includes processes involved in stem cells differentiation into several different cell types [36, 3**7**]  Table S6. DEMs induced by T. gondii at 10, 25 and 50 DPI regulating the gene expression in Hematopoietic cell lineage pathway. (XLSX 12 kb)
Genes (22): ANPEP CD19 CD34 CD3D CD4 CD5 CD59 CD8A CD9 CSF3 EPO EPOR FCGR1A GP1BA GP1BB GP5 IL1B IL7R ITGA3 ITGA5 ITGAM MME

Column: 12864_2019_5458_MOESM11_ESM.xlsx-B_cell_receptor_signaling-Unnamed_2
Caption: downregulation may directly promote immune responses by regulating C-JUN expression (Additional files 10 and **11**)  Table S8. DEMs induced by T. gondii at 50 DPI regulating the gene expression in BCR signaling pathway. (XLSX 10 kb)
Genes (17): AKT2 BCL10 BTK CD19 CD72 CD79A CD79B IKBKG MAP2K2 NFKBIE NRAS PIK3CB PIK3CD PIK3R5 PTPN6 SYK VAV1

Column: 12864_2019_5458_MOESM9_ESM.xlsx-TABLE_S7-Unnamed_2
Caption: of parasites. The downregulation of miRNAs in the Chagas disease pathway, including ssc-miR-30b-3p, ssc-miR-504, ssc-miR-14**9**  Table S7. DEMs induced by T. gondii at 50 DPI regulating the gene expression in Chagas disease pathway. (XLSX 11 kb)
Genes (22): ACE AKT2 C1QC CASP8 CD3D FADD FAS GNA14 GNA15 GNAI2 IKBKG IL1B PIK3CB PIK3CD PIK3R5 PPP2R1A SERPINE1 TGFB1 TGFB3 TLR2 TLR4 TNFRSF1A
